Gene lists read by software from the paper's tables and supplementary files (Rummagene). Names were converted to human gene symbols, whatever the organism studied; row order is not kept.

Genes (22): TXNDC17 SERPINE2 FN1 GPC1 CCBE1 GSR SOD2 DDAH1 GSTP1 PRDX6 APOA4 CSF1 GREM1 VASP MYDGF LRP1 NRP1 SEMA7A GRN DAG1 RTN4 ITGB1
Column: ADVS-9999-e76717-s002.docx-1-Symbol; ADVS-13-e76717-s001.docx-1-Symbol

Paper: PMC13393272
